Source: Rummagene, which extracts columns of genes from supplementary tables. Genes are given as human symbols even where the study used another organism, and not in the table's order.

Genes (8): ABCB1, CYP1A2, CYP2C19, CYP2C9, CYP3A4, CYP3A5, P2RY12, PON1
Column: v1.xml-Table_2-Gene

Paper: PMC3190669
